Gene lists read by software from the paper's tables and supplementary files (Rummagene). Names were converted to human gene symbols, whatever the organism studied; row order is not kept.

Genes (38): ACLY, ANXA4, CAPZA1, CORO1A, EHD2, ELMO1, ENO2, ENO3, ERGIC1, FABP7, GPNMB, GYS1, H3C1, HPCAL1, ITIH1, LCP1, LDHA, LDHAL6B, NCEH1, NNMT, P4HB, PFKP, PKM, PLIN2, PLOD2, POSTN, PSMB10, PSMB9, PTPRC, S100A11, SAMHD1, SERPINH1, SOD2, STAT1, TAPBP, TGM2, TYMP, VIM
Column: mmc1.xls-4-stage_up-Gene
Caption: normal, P < 0.05 were found in each of four stages in tumor tissues (**Table S1**)  Table S1List of proteins differentially expressed in each of four stages for ccRCC samples

Genes (174): ABAT, ABCB1, ACAA1, ACAD8, ACADM, ACADSB, ACAT1, ACO2, ACOT1, ACSF2, ACSM2A, ACSM2B, ACSM3, ACSS3, ACY1, ADH1B, AGMAT, AGXT2, AHCY, AIF1L, AIFM1, AKR7A3, ALAD, ALDH1L1, ALDH4A1, ALDH5A1, ALDH6A1, ALDOB, AMT, ANPEP, ASS1, ATP1A1, ATP1B1, ATP6V0A1, ATP6V1B1, ATP6V1B2, ATP6V1F, ATP6V1G1, AUH, BDH2, BKGD, BPHL, CA12, CA2, CALB1, CDH16, CKB, COX4I1, COX5A, COX6C, COX7A2, COX7C, CRAT, CRYAA, CTSH, CUBN, CYCS, CYP4A11, DAO, DBT, DCXR, DECR1, DLST, DMGDH, DPEP1, DPYS, ECHDC3, ECHS1, ECI1, ECI2, EPCAM, EPHX2, ETFA, ETFB, F9, FABP1, FAHD1, FBP1, FHIT, GATM, GCDH, GCSH, GGT5, GK, GLDC, GLYAT, GLYATL1, GM2A, GPX3, GRHPR, HADH, HDHD3, HIBADH, HINT2, HMGCL, HMGCS2, HPD, HSD11B2, HSD17B14, HSDL2, IDH2, IVD, KRT7, L2HGDH, LDHB, LRP2, MCCC1, MCCC2, MGAM, MME, MSRA, MT1H, MTARC2, MYH10, NAT8, NDUFA13, NDUFA2, NDUFA6, NDUFA9, NDUFAB1, NDUFB10, NDUFB4, NDUFB7, NDUFS1, NDUFS4, NDUFV1, NHERF1, NNT, NPC2, PAH, PBLD, PC, PCCA, PCCB, PCK1, PDHA1, PDHB, PDZK1, PEPD, PIPOX, PKLR, PRDX3, PRODH2, PSAT1, PSMB5, QPRT, SAT2, SDHA, SDHB, SELENBP1, SLC12A1, SLC25A20, SLC25A5, SLC27A2, SLC36A2, SLC4A4, SMIM24, SORD, SPTBN2, SUCLA2, SUCLG1, SUCLG2, SUOX, TKFC, TST, TUFM, UGT2B7, UMOD, UQCRB, UQCRC1, UQCRC2, USH1C, VIL1, XPNPEP2
Column: mmc1.xls-4-stage_down-Gene
Caption: normal, P < 0.05 were found in each of four stages in tumor tissues (**Table S1**)  Table S1List of proteins differentially expressed in each of four stages for ccRCC samples

Paper: PMC5233812
